Paper: PMC11922831 (part 3 of 9)
Source: Rummagene, which extracts columns of genes from supplementary tables. Genes are given as human symbols even where the study used another organism, and not in the table's order.

Column: Table9.xlsx-Endothelial_cells_DEGs-Unnamed_6
Genes (906): SGMS1, MSN, PTPN4, TTC9, ABI3BP, EFEMP1, PTPN3, RAB3IP, WNK1, COLEC11, MEIS1, MAF, BLTP1, RCSD1, GLIS3, SAT2, HEG1, MYLIP, SETBP1, FNBP1L, TRPM3, PDK4, FOXP1, ENTPD1, GBE1, RASGRF2, MMP16, NXN, SPRED2, NFAT5, ARHGAP6, IL1R1, EMP3, HDGFL3, ANO6, HSPA4, DENND1A, FRMD3, DLG2, GSTP1, MAP7D3, STOX2, RNF144B, GPCPD1, GOLGB1, CSTB, RPS6KA2, TEK, PSD2, CDC42BPA, TMEM65, TXLNG, TRABD2B, DDR2, RPS7, TTC28, CEMIP2, MYO9A, FRY, ATXN2, CLU, LIMCH1, CAMK1D, LRRC1, TIMP3, CAT, CDH5, NACA, LONRF1, SYNDIG1, GRIA4, BAZ2B, MED13L, RPL9, ID1, EZR, SLCO2B1, ADGRF5, MARK3, MFGE8, ADIRF, MCUB, SCD5, FNIP2, FILIP1, ZFAND3, EPSTI1, SLC16A9, APLP2, RPL27A, KLHL29, COP1, RPL10A, USP31, CHN2, C1orf54, SH3GLB2, BCAM, HSP90B1, SRGAP1, PLXDC2, OSBPL1A, PIP4K2A, RPS11, RASSF9, SELP, STON2, ARB2A, BCL2, S100A5, DGKD, ITGA4, FILIP1L, ARRB1, PGM5, SEPTIN4, FUCA1, BMX, CP, VAV3, ARPC3, TFPI, ARID1B, EMP2, SAT1, DNAJB1, COL4A2, ROBO1, ADAMTSL1, DENND4A, SMURF2, RAB11FIP5, ADAMTS6, ADAM12, RPS17, GPIHBP1, RPL3, KIF26B, SRGAP3, PLEKHG1, RPLP0, PSMD1, FXYD6, TKT, MAN1A2, LAP3, RACK1, NFIA, CSNK1G1, TGFBR3, DNAJC1, NCOA3, COBLL1, TBC1D16, MYRIP, PDE8A, SEMA6A, AHI1, RNASEK, AQP1, CDK14, LYZ, PANK3, TMT1A, LMNA, RPS14, PPP1R9A, RPS5, PRKCA, CAV1, IPO11, ZMAT4, DISC1, NOS2, F8, SNX9, AVEN, BACE2, ANXA2, PKP4, NRP2, RASA1, TSPAN12, PPP1R2, TCF12, ATP13A3, SMTN, RABGAP1L, MOSMO, BZW1, GALNT1, CDK6, TES, DIP2C, DEPDC1B, AK5, ESYT2, ARHGAP18, RAI14, NFATC1, SH3BGRL2, BNC2, FBXO34, TSPAN5, S100A8, IFT43, TF, JAM2, TIMP1, PICALM, IGFBP4, NOX4, RPS27A, TRAPPC9, STK39, ATP2B1, TINAGL1, RPS28, DTNBP1, IQSEC1, TRIM24, RORA, NSG1, RABAC1, RPL19, UBE2E1, SULF1, SIPA1L2, DIPK2B, GNAQ, RASGEF1B, CAPRIN1, TGFBR2, RNF145, EEF1A1, S100A13, DENND2B, DMD, PROS1, MRTFB, RHOJ, MCTP1, GHR, CSGALNACT1, EFNB2, NR6A1, PHLPP1, ZNF608, CHRNE, TBC1D9, CHN1, ROBO2, SIK3, JAZF1, RPL11, PTPN12, KCTD12, MGP, GRM8, LHX6, KRTCAP2, ABHD17B, DOCK1, LY6E, JMY, NRP1, COL4A1, COMMD6, ICAM1, SLC8A3, CGNL1, DOCK3, ISG15, HLA-DQB2, TXNL4A, SEMA3D, SLC9A9, RGS3, LSP1, COL4A5, PTPRE, ELK3, ITPKB, MAPK14, FMO1, TM4SF18, USP25, EFNA5, CRIP1, APP, FLNB, OSTF1, SEMA3A, TANC2, NME2, TMEM150C, ZEB2, ZNF704, MGAT5, CDH13, NDUFA8, PEAK1, PLBD1, TLL1, TPM4, RPS27, BMP2K, PLCB4, CDC42EP5, EMP1, ST3GAL6, DOCK9, MAP4K5, UNC5B, CYP1A1, RPL7A, RFTN1, CDYL, SSH1, CD36, RPL8, RDH16, ITGA9, RNLS, APBB2, ADAM19, MT-CO2, FMN2, NTN4, LRRK2, CD34, GNG12, VMP1, NUPR1, MT-CYB, WARS1, MT-ND2, EHBP1, RPL18, RPS24, MPPED2, TMSB10, SORBS2, NCK1, FANCL, CD9, SLC2A3, MPP7, CLEC3B, IGF1, TESPA1, PPP1R16B, BCAS3, AKAP13, AUTS2, BMPR2, RASAL2, ARGLU1, PLXNC1, PRNP, SLC43A3, ASB9, SLCO2A1, SNED1, MTHFD1L, IFRD1, MPRIP, NBEAL1, SSBP2, EIF1, PKHD1L1, RGS6, FAR1, IL6ST, RPS23, DYNLRB1, UTRN, PDE3A, AFF1, RPL4, GAB2, CTNNAL1, VSTM4, GLS, GYPC, ITGA6, DAPK1, FNBP1, VWF, CFI, RPS15, CAV2, UBP1, FAM107B, GLUL, LAMA4, FAM13B, CD74, SLCO1A2, RALB, HTR2B, SNTB2, GULP1, ADD1, LEPR, KMT2E, GALNT2, CALML4, CACNA2D1, IRAG1, CCSER1, CD151, RPL15, ACKR3, RBMS1, LTBP4, ACKR1, EDN1, EBF1, CLEC10A, TLN2, SKAP2, FAU, APOLD1, CALM1, HOMER3, HSPH1, PLCB1, FXYD1, CFAP298-TCP10L, HECW2, FBN1, RELN, RHOB, RPL23, ACTG1, CSNK1G3, RSRC1, MT1E, SLC8A1, WWTR1, MT-ND1, CAST, SOX18, TSHZ2, PTPRB, NBAS, DOCK4, PKIB, VSIR, ZNF521, RASGRP3, PARK7, LMCD1, PARD3, EMCN, SVIL, MT-CO3, RPS3A, IL20RA, AFAP1L2, ETV6, B4GALT5, ITM2C, RARRES2, ALCAM, NCOA7, AKAP12, PCSK6, RHOBTB3, EEF1D, RPL35A, ARID5B, PTPRK, CYYR1, GMDS, AFF3, RPS25, APOD, SLC4A4, GAS6, PTMA, MAOB, VPS13B, NTN1, ODC1, CYP7B1, REV3L, NAV3, FAF1, BTBD8, LPP, REEP3, CCDC85A, FCHSD2, SMAD1, SNX24, APLNR, EXOC4, ZBTB20, UXS1, KITLG, SLC2A13, CREB5, IGFBP6, NAP1L1, DLG1, TEAD1, PDLIM5, GRK5, RNF19A, RPL13, PPFIBP1, RUFY3, CAPN2, SIPA1L1, SLC41A1, MBNL1, ARL5B, CTHRC1, HEATR6, TCF7L1, NUDT4, LYN, SAMD9L, MYH10, STARD13, ADGRL4, HIF1A, FBXL7, PALLD, ADAM9, PRKG1, RIN2, SEC14L1, MAN1C1, THSD7A, TNIK, INPP4B, RPS13, ARHGAP26, SYNE2, MAP1B, EDNRB, LYVE1, MRTFA, RPS15A, UGCG, TNFRSF11A, ARHGAP29, PHF14, VWA5A, WFDC1, UBA52, STK3, TBL1XR1, IGFBP7, MTMR2, SEMA7A, ARHGEF3, HDAC9, MAGI3, RILPL2, IQGAP2, DPYSL3, SLC40A1, NPR3, GCH1, RANBP2, ADRB2, NR2F2, UBASH3B, MAML3, RPS8, ATP8A1, PRKAG2, ARHGAP42, RPS26, CLEC7A, KLHL4, SNRPG, TMTC1, EPS15, ZNF609, ABCA5, JMJD1C, NUCLEOLIN, CAPG, PLEKHA1, PAM, HERC1, ADAMTS9, GPX3, NOS3, TPT1, CORO1C, MAGI2, VTN, PRICKLE2, EVA1C, SELENOP, NEDD9, PARVA, RPS12, ZDHHC14, PARP8, HMCN1, JUND, SSPN, KLF12, HTT, SORBS1, CANX, NT5E, RDX, SPTLC2, LGALS1, ZFPM2, SERINC5, MYO7A, TFPT, TANK, ACKR4, SLIT2, DGKH, GALNT15, MEIS2, NFIX, DPYSL2, CEP85L, UBE2E2, CADM3, VEGFC, PTPRG, ST3GAL5, TMEM163, STAB1, SLIT3, CST6, CTTNBP2NL, SMAD6, MACO1, FRMD4B, RPL35, MTSS1, ADAM10, STOM, ARL15, KALRN, EPHB1, SELL, RPL28, BTBD3, PLPP1, PARD3B, ANGPT2, RAB11FIP1, CD47, DAAM1, FNIP1, GGTA1, NOSTRIN, ATRX, YBX3, ZFHX3, WWOX, HIPK2, RPL13A, MEF2C, FAM171A1, LRCH1, PDE4D, ROCK2, EXOC6, SMG1, LRIG1, RALGAPA2, CDKAL1, USP53, MMP28, XDH, TBC1D4, RPSA, GLRX, GJA1, AFDN, NAALADL2, ST6GAL1, ARHGAP10, FZD6, PARD6G, SRPK2, PELI2, ACTN1, BANK1, DST, NR3C2, PDZD2, SEPTIN11, DYRK1B, DPP4, MYO1D, RPS4X, ADD3, CADM1, PLXNA4, PHACTR2, RPL7, CD93, EEF1B2, CALCRL, HPGD, RPS6, ENAH, MBOAT1, ANKRD6, PIR, UACA, MT-ND4, CPD, CNTNAP2, PDLIM4, TBX1, ERC1, RAPGEF5, SLC25A6, MAGI1, TMTC2, MARCHF3, MYO6, MT-ND3, LRMDA, SH3KBP1, CCDC88A, PALMD, LHFPL6, MGLL, FMO2, NCKAP5, PDPN, ASAP1, PREX2, NID2, RPL24, DENND2A, MAP3K1, ASAP2, GPM6A, PPP3CA, TSPAN18, GNPTG, S100A1, BACH2, VCAM1, THRB, SELENOM, BCL2L1, RBFOX2, CA4, MNDA, FLT4, STARD9, STXBP6, FN1, ACBD6, USP6NL, ATP10A, TBX2, SNX2, PRKCE, MLLT3, PRSS23, SPARCL1, PSD3, SERPINE1, SERPINB6, SEPTIN9, SERPING1, RNF150, ADGRL2, PLCE1, LIMA1, EPB41L2, DEPP1, EPAS1, BCAR3, PLA2G4A, GOLM1, GP1BB, LGMN, SH3BGRL3, OPHN1, GADD45A, TACC1, AIG1, PAG1, ROCK1, KDR, TMEM117, PTPRM, SLC25A21, TMEM47, APOE, GJA5, SUGCT, BMPER, ACE, TOP1, YES1, RPL22, MT2A, TUBB6, AHNAK, MCU, LAMC1, ARRDC3, RPS3, IGFBP5, PDCD4, DAB2, HGF, CRIM1, LTBP1, NF1, DNAJC10, FLT1, CNDP2, FNDC3B, TRIO, NPC2, VIM, CD109, SERPINE2, SMG6, ABLIM1, PDGFD, GCNT2, HSPB8, PACSIN2, PDE3B, RPL5, PHLDB2, TRPS1, CRIP2, FGD6, RPS18, EMID1, TGM2, ST6GALNAC3, BRCC3, MDFIC, ASPH, CD79A, FGL2, CALD1, SH3RF1, GNG11, MICAL2, PTGDR, MRC1, EIF4G3, LAMB1, GAB1, MT-ATP6, MAN1A1, KIAA1328, AGPAT4, NHSL1, PROX1, SSR4, SLC38A1, CTDSPL, RPL34, ITPR2, PIGK, EXT1, MYCBP2, RPL21, LOXL1, PDE7B, MLLT10, GLCE, LRRFIP2, TMEM132A, PCSK5, IDO1, LDB2, PIEZO2, HSP90AA1, PRCP, RPL12, MAML2, EGFL8, ITIH5, PHLDB1, RPL32, MECOM, ASAH1, PTPN14, CDC14B, RPS10, TBC1D5, PPM1H, TLK1, HECTD4, ADGRG6

Column: Table10.xlsx-Aerocytes-gene
Genes (414): ZBTB16, OAS1, SORBS1, ANO6, CNTNAP2, CNN3, SYNM, CA4, TACC1, ARHGDIA, KIAA1217, FSCN1, PGK1, ZEB1, SYNE2, ROCK2, AMPD3, TANC1, CRIP2, LYVE1, SERPINB6, TKT, SMAD6, CORO2B, SLC44A2, DLL4, GAS2L1, PRKCH, ZNF410, PDGFD, AGPAT4, KITLG, RNASEK, CCDC85A, GARRE1, LMTK2, TTC13, RANBP17, BCAR3, PTPN14, RNF19A, FAM174A, TCF4, IL20RA, FBXL7, PPP2R5A, LDB2, ESAM, CENPV, HSPB8, SH2D3C, ACE, SLC29A1, CAVIN1, MYO6, PTPRB, DLC1, ERH, TNFSF10, BCAM, PHACTR2, RBFOX2, DYNC1I2, NRP1, NCKAP5, IGFBP7, SNX25, MARCKS, ITGA4, MFSD2B, ASAP1, RNF38, DPYSL2, H2AZ1, PTPN4, ITGB1BP1, LEPR, CTDSPL, MCC, TBC1D16, SH3D19, RTN3, DTNBP1, PPP1R2, PITPNC1, PALD1, FAM222B, ADRB2, LYN, BCR, KALRN, STXBP6, RASIP1, RTN4, PCDHGC3, CDC42BPA, HEG1, RGS6, STXBP3, SLC44A1, MAGED2, HECTD4, ICA1, ARHGAP31, AKT3, APOL5, BMPR2, SNX3, BMP4, DDIT4, PLXNC1, CCND1, ARHGEF12, FOLH1, ADA, SIPA1L1, PAFAH1B3, DEPP1, GRIA4, JAG2, SPTBN1, ACSS1, PIEZO1, LGALS9, FZD4, RPS6KA2, TGFBR3, SHROOM4, CSGALNACT1, PNP, PRKCE, H3-3A, AFAP1L1, SLC40A1, FLI1, OCLN, EGFL7, LRRC36, ZNF608, ST6GALNAC3, RBMS2, MTUS1, BTBD3, OSBPL8, SERPINE2, PLCB4, MYLIP, MID2, ROBO4, GGTA1, TPST2, NDFIP1, ADGRL2, CLIC1, FLT1, SLC6A4, GALNT15, PECAM1, TJP2, TINAGL1, TMEM47, EML1, C1QTNF5, ID3, ITM2C, NPR1, AFDN, NHERF2, FXYD6, FNBP1, TMEM140, ZNF366, FMO1, PHLPP1, RNF141, HPGD, SPARC, NCOA3, NFIB, SPRED2, ACTN4, MPPED2, CASTOR1, HOMER3, SNRK, JUP, EPHX1, SERPINH1, GSE1, LAP3, RALA, WLS, TUBA1B, FNBP1L, DNAJC1, LONRF1, BCL6B, TBCA, CFI, PROS1, YES1, RCN1, EHD2, MT1E, MEIS1, WFDC1, RRAS, RERE, TJP1, NT5E, RB1, RASGRF2, EDNRB, WARS1, ATP11A, AKAP13, SLC43A3, CTNNA1, MBOAT2, TMEM88, SEC14L1, TSPAN2, AGBL4, SEMA7A, SERPINE1, TEK, SMURF2, DACH1, ARL15, ZDHHC14, ETS1, DENND2B, PDE3B, FER, IDO1, ILDR2, BNIP2, NFATC3, MSN, CCDC47, EMP2, MDFIC, KLF4, RASAL2, ERBIN, ZNF704, OAS2, CMTM8, PDE7B, INSIG2, PPP1R13B, DOCK4, RAB3IP, ICAM2, AFF3, LAPTM4B, MSRB3, VWA5A, KDR, TRAF7, GALNT10, BICD1, GNG11, IRF1, APLP2, XDH, GPX3, DYSF, CD151, TXNIP, MT2A, TMEM156, NTN4, NEDD4L, MYCT1, MCTP1, KLF11, KLF7, STAB1, PLS3, CALCRL, GDA, AQP1, GSTP1, TSPAN13, ASB9, OSBPL1A, EPAS1, RHOBTB3, PIP5K1C, TXNL4A, LOXL1, TMEM54, MYH9, TSPAN6, HMBOX1, SPTAN1, ACSS3, JCAD, VPS36, MYRIP, RDX, FERMT2, ELMO1, CD36, S1PR1, PIK3C2A, CALM1, TERF2IP, MX2, QKI, HECW2, HMGB1, GSDMD, ARHGAP29, PDIA5, SUGCT, FANCL, TNXB, DYNLRB1, VNN1, BHLHE40, ARHGEF3, ECE1, SEPTIN4, MGLL, ADGRL4, PTPRK, PSMB10, TBX2, TMTC2, RAPGEF2, USP53, NOSTRIN, DIAPH2, GNAI2, STARD8, SWAP70, PODXL, CLDN5, CAV2, FRY, ARHGEF15, CTNND1, LUZP1, PTPRM, FGD5, ATP8A1, NUDT3, B2M, NFIC, ABLIM3, CDH5, IFI44, F8, TMOD2, ROBO1, PAM, PPA1, BACC1, DYNC1H1, NSG1, SOX18, NR3C1, CD34, SASH1, MRAS, APC, UXS1, TSPO, COBL, ID1, MOB2, GALNT18, COLEC11, CADPS2, COMMD6, BACH2, PHLDB1, NOS2, CTBP2, PRICKLE2, MTMR2, ACVRL1, PLVAP, DOCK9, TBX3, MPZL1, SYNE1, RCSD1, BCL2L1, CNOT2, DCAF6, MFGE8, SIPA1L2, KANK3, IRAG1, ADGRF5, NHLRC2, ACAD9, FCGRT, NUMB, TSPAN12, CTTNBP2NL, EHBP1, FLT4, SULT1A1, ARHGAP6, PTPRG, PLEKHA1, BRCC3, GCHFR, CAV1, IFNGR1

Column: Table10.xlsx-Airway_smooth_muscle_cells-gene
Genes (306): MYOM1, DMD, PCMTD1, KIF5B, DIXDC1, BNC2, CAMK1D, TMEM47, PDE3A, COL4A6, ME3, EDNRA, DTNA, FILIP1L, MICAL3, SYNC, VCL, TESC, MT-ND4, KCNT2, CCN3, CAVIN3, PLXNA4, ADAMTS1, GCSH, ACTN2, MT-ND1, TNC, NEGR1, PALMD, MT-ND5, ILK, GHR, TTLL7, TRABD2A, JMJD6, RRAD, ROR2, PCSK1N, DDX24, CACNA1C, MT-CO3, PDE1C, THRB, PRUNE2, EFEMP2, MYBPC1, KCNMA1, RALYL, SLC2A12, SNTA1, DST, GRIN2A, SETD7, PALLD, SLCO3A1, PLCB1, EMC8, PDLIM4, SULF1, SEC24D, EDIL3, TPM2, SGCA, TEAD1, SYNPO2, SAMD4A, TFDP2, PTGS1, MT-ND2, GSTP1, NTAQ1, DMPK, CHRNE, KHDRBS3, NTF3, FHL1, ITIH5, PEBP1, IRAG1, CACNA2D3, DES, SLC25A4, GFRA2, MXI1, MYL9, COX7A1, MT-ATP6, SBSPON, NDUFS6, YAP1, CNN1, PLXNA2, FERMT2, FRZB, FGF7, SLMAP, MICU3, COL4A5, HOXB4, PCBD1, CNBP, PRSS23, BCHE, COL4A2, DGUOK, ID4, PPP1R9A, MT-CYB, ACTC1, PTGDS, PDZRN4, PRKG1, MSRB3, PHLDB2, NPTN, MTHFD2L, TOX, SMTN, TPM1, DTWD1, CFL2, CACNB2, ATP2A2, ACTB, SORBS1, FAM13C, ABCC9, IFT43, NAALADL2, GOT1, SGCG, MYH11, ACAT1, SCG5, EVL, GPC6, ACTN4, PRDM6, GAS6, TNFRSF12A, SELENOM, MT-CO2, TCAP, AUTS2, KCTD10, RGS2, PYGB, GATA5, FLNA, PPP1R14A, RAB27B, REM1, MYOCD, ADM, CCDC102B, FHOD3, AK1, LTBP1, TTC39B, ANOS1, OSBPL1A, SEMA3C, EPHA3, ROCK1, COX6A2, LRIG1, DSTN, NRTN, RYR2, ZFPM2, PDLIM3, DOCK3, PGM5, CREB3, SNAPC2, BICD1, GREM2, FAM227B, SVIL, KIF22, PDZRN3, ITPR1, ANGPTL1, FBXO32, RPAIN, BAG2, NIBAN1, RCAN2, CPED1, SSPN, EPHA7, SLC2A13, UBAC1, PIF1, NDRG2, DENND2B, SGCZ, CAPS, AKAP6, MT3, MAP3K20, MYH10, VDAC3, RPS23, CAMK2G, FGFR1, PRDX2, WFDC1, TGFBR3, ADAMTS6, AQP1, AGL, DBN1, PPP1R12B, CKM, CCK, GALNT13, MRGPRF, PNCK, LPP, HPSE2, CSRP1, SPEG, GALNT18, ERBB4, ALKBH3, ACTA2, HSPB2, ZNRD2, KCNQ5, NET1, DOK6, IGFBP5, SCD5, GNG12, MINDY4, CAP2, HHIP, RBPMS, STK38L, SPARCL1, COL12A1, PCDH7, CRYAB, RCN2, RGS6, CALD1, PPP1R12A, THSD4, PGRMC2, CHCHD10, TAGLN, LDLRAD4, FXYD1, RERG, FAM162A, MAP1B, PDLIM5, PPP1R12C, SGCD, SLC22A3, PARK7, TRAFD1, MIPEP, LRRFIP2, ACADL, GOLIM4, LGALS1, CTNNA3, ZNF516, PDE4DIP, ENOX1, MIB2, MYLK, NMU, NEXN, TES, SOSTDC1, SOCS2, MTFMT, CRIM1, STXBP6, ACTN1, NDUFB9, PDE5A, FILIP1, BZW2, TMEM108, UNC5C, PKD2, KLF12, PARVA, PLCB4, ATL2, ITGB1, RAMP1, ERRFI1, EFR3A, SYNM, EREG, MT-CO1, ANKS1B, MGLL, DGKB, FBXO9

Column: Table10.xlsx-Alveolar_fibroblasts-gene
Genes (467): SSBP2, NOX4, ESF1, FHL1, GSN, P4HA2, FAM114A1, SRGAP1, PRRX1, STON1, COL16A1, EGFR, LMNA, FKBP5, PLXDC2, PIEZO2, IGFBP4, DDX24, TUBB6, TXNIP, PREX2, LTBP4, RPL21, C6, ATP2C1, TEAD1, ARL5A, COL1A2, TMEM119, TNS1, AP1S2, GFRA1, ASPH, EPB41L3, IGF1R, SDK1, CRYBG3, RABAC1, PTPRD, CYBRD1, ARHGAP28, H6PD, SPON1, DOCK4, C3, MYLK, CACNB2, PRNP, COL5A2, AFF1, ARSA, UST, TF, SSPN, HOMER2, PHEX, FHOD1, MYO1D, WLS, PSD3, PARD3B, PLOD2, PXDNL, RFTN1, CHCHD10, MCFD2, KIF26B, CHL1, GPC3, FOXP2, DST, CELF2, VKORC1, MAP4K3, FSTL1, ROBO2, ADAMTS2, POT1, BICC1, COL21A1, PHACTR1, ROBO1, COL6A1, LGALS1, DCN, NPNT, CENPP, REV3L, ETV1, GATA5, SMYD3, SLIT2, RAPGEF4, SVEP1, AVEN, FBN1, SULT1C4, NR3C1, PLTP, LIPG, SNED1, NFIB, SBF2, SERPINF1, USP25, SGIP1, MMP2, SPATS2L, SGCG, C7, NOL3, ARHGAP10, SAMHD1, SYN3, MGLL, CRYL1, MPST, NEBL, DNAJC3, NDNF, RASSF2, NR4A1, RFTN2, CCBE1, CC2D2A, MGP, NT5C2, NUCB2, SLC8A1, SETBP1, ARHGAP12, PDLIM2, TWSG1, MAP3K20, TCF21, PRKG1, ELN, GHR, ATRNL1, NKAIN3, BCAS3, PHPT1, IKBIP, AGMO, CTNNA3, PRDM6, PLCXD3, MANF, JMJD6, KCTD16, TUSC3, PCSK5, AKAP12, EMID1, ARHGAP24, PLPP3, ANTXR1, MACF1, SH3BGRL, SGCD, TMEM64, ATP2B4, ADAMTS17, PRKCA, LRP1, HADH, TMEM132C, MOB3B, NBAS, NBEAL1, COL6A6, MBP, ARHGAP20, ECM2, APOE, EVA1B, YAP1, NAA16, TTC28, ERBB4, SYNGR1, PDGFRA, GRID2, C1QTNF2, CCN1, CADM1, TIMP3, CPQ, TRABD2B, AFF3, GBE1, TGFBR3, ENAH, PPFIBP1, TBX2, ARHGAP6, FKBP2, TMEM176A, CSNK1G1, TES, FN1, PEAK1, MYL9, MAP4, COL6A3, ANGPT1, FOXO3, ADCY2, SEPTIN11, MED13L, PLEKHH2, AIG1, EFEMP2, PEBP1, FIS1, TSPAN3, CYP27A1, WDR86, MSANTD3-TMEFF1, KRTCAP2, LAP3, CADM2, ITIH5, DES, USP53, HMCN1, COMTD1, HYCC1, COPZ2, ZEB2, DTWD1, TMT1A, ACER3, ABI3BP, TSHZ2, ARRDC3, CEP83, S100A13, PTPN13, LBH, PDCL3, ITGA8, CDC42EP5, CHPF, EXTL3, GFPT2, IFT43, CACNA1C, IFT27, PAFAH1B3, KRT18, PLPP1, ZBTB16, MBNL2, LOXL1, PTGDS, LEPROT, KITLG, LAMA4, SERPING1, SEPTIN7, MFAP5, ISCU, RNASE4, CDC5L, TNC, AGAP1, COL1A1, NR2F2, COL6A5, TASP1, DLC1, CDO1, S100A8, MTFMT, RCN1, HERPUD1, UQCR10, CYB5A, ABCA5, MYO1B, ABLIM1, BMP5, PARK7, HDLBP, ARL3, THBS1, EDNRA, FAT3, MPDZ, APP, TGM2, MFAP2, EFEMP1, C1R, ZBTB20, PLCE1, ACP5, FMO2, PDIA3, TST, OLFML3, DDR2, KDELR3, TNIK, GYG1, ABLIM3, WFDC1, CACNA1D, CABLES1, FAM13A, VEGFB, FOXF2, RBMS3, HSD11B1, ASPN, TFDP2, EXOC2, SERPINH1, MAGI1, PARD3, STT3B, MUL1, CD151, HSD17B10, ISM1, PDZRN3, TSPAN5, PDE1C, PIR, DPT, KIF5B, MAF, CD302, RORA, SEMA5A, RSPO2, NHSL2, LPAR1, NR2C2, SEPTIN4, FGF7, MFAP4, HMGCLL1, PMP22, COL14A1, MPRIP, CACNA2D1, SPARCL1, LMCD1, COL13A1, SSR3, SAMD4A, ZNF462, ELMO1, FMO3, LAMC1, PALM2AKAP2, CPED1, METTL24, CARMIL1, PIK3CA, TMEM47, SH3D19, RARRES2, COLEC12, OLFML1, CNN2, PCOLCE, RPS23, DAAM1, LIMCH1, PEG3, MAOA, SOD1, RAPGEF5, SLC25A4, ANKRD44, SELENOP, LHFPL6, SLIT3, ADRA1A, YIF1B, LTBP1, UBL3, MYH10, DPYSL2, NFIA, REM1, ZFPM2, MYO7A, EXT1, PDGFD, MEIS1, OGN, NRP1, PRG4, RNF144B, MAMDC2, LMO4, LAMB1, DRAP1, GNG12, GRK5, GNA14, CKAP4, ABCC9, ARHGAP45, MGST1, FXYD1, PALLD, SLC40A1, RBFOX2, SELENOM, PPP1R14A, VEGFC, COL3A1, NOTCH2, PTH1R, NUCKS1, C1S, GPM6B, S100A1, PFDN5, SASH1, PARP8, GULP1, IL33, SPG21, CBR3, SPECC1L, MICAL3, PPIP5K2, VCL, VEGFD, GAB1, SNTB1, BNC2, PRDX2, MCU, RARB, RBPMS, CALD1, RHOBTB3, IGFBP6, COX7A1, MAGI2, CCK, PBX1, FDX1, MCTP2, CHRDL1, LRP6, AUTS2, MACROD2, NDUFB9, CLEC3B, VGLL3, RPL10A, NEXN, THSD7A, AKAP5, C1QTNF7, LUM, TNFRSF19, DYNC2H1, RIMS1

Column: Table10.xlsx-Alveolar_type_1_cells-gene
Genes (770): TMEM59, KIAA0319L, PAXX, ST7L, PIP5K1B, MAGI2, SMARCA2, GAB1, ENY2, KLF5, CDKN1A, YPEL3, PSMB6, KITLG, RRAS, ATP5PB, MLF1, SUMO2, ZNG1A, LATS2, PDCD10, INSIG2, ANXA5, NUDT12, ANKRD6, PLEC, CRB3, AURKAIP1, MAP4K1, DHRS7, ZNF365, MT-ND4, VAMP5, RDX, SYNM, CD38, CNN2, CAPRIN1, NECTIN2, CCDC50, SLC1A1, NDUFB10, AGAP3, RASSF8, ERBB2, CTSH, TMEM229A, DSP, PLEKHA5, LAMA3, ZNF706, PHF3, CDC37L1, TAGLN2, RBMS2, KAT2B, COL12A1, TAX1BP1, CES5A, PALS1, UNC13B, MPP7, ANKRD2, SLC9D1, ALDH3A2, FZD2, RASSF7, STOX2, CADM1, UBAC2, MPST, SLC2A4RG, DEPTOR, CADPS2, DYNLT3, PAK1, PHACTR4, ITGA9, PTPRF, CRYAB, PHPT1, SDR16C5, SHROOM3, MTX2, ATP10D, BAG1, ZDHHC20, IRX5, FXYD3, PPL, PTPN21, NDST1, CHMP4B, TXNL1, SELENOW, ADAM9, GALNT18, AQP1, COX5A, COL8A1, WWC1, MYO5B, WDFY1, MDP1, SLC22A23, PDCL3, CDC50A, PLXNA1, CDCP1, ANXA2, RALBP1, ARHGEF26, FRMD4B, PRDX1, ELOVL5, TMSB10, RESF1, FAT1, MAGI3, MYH14, FADS1, EXPH5, ATP5F1E, MVB12A, SLC39A8, PDPN, HOPX, SLC39A7, NCKAP5, CCDC126, AP1M1, EMP2, ICAM1, SYDE2, ANKRD29, CIB2, LTA4H, SANBR, FAM177A1, FMR1, KIAA1217, YES1, NDFIP1, LSR, IFT38, ACTR10, C5, GPR39, PON2, HSPB8, NUPR1, SLC34A2, FBXO34, MREG, USP46, KRT3, GNPTAB, MT-CO2, CLTB, SLC25A4, SMIM12, AP1M2, NEDD4L, VEGFA, ARHGAP44, RBM34, P3H2, CALM1, WWP1, SGMS2, GPAA1, APBB2, PSMB4, HDAC7, FAM135A, CELF2, NQO1, PSMB2, RNF144B, CYP27A1, RO60, IFT43, ZFP90, DSC1, CLDN1, PLCXD2, SPARC, ANXA4, OSBPL6, MYO1D, VBP1, GPAM, HDGF, CDC14A, EHD2, PLPP2, DNAJC1, TMBIM6, TXNDC17, ARHGAP31, ALCAM, FHIP1A, DLEC1, UQCRQ, VSIG10, ATL3, GRAMD2A, HAGH, ATP5F1C, UBL4A, CAMK2D, CXCL17, CAPN2, HACD3, DESI2, EXT2, MTAP, FAM107B, USP25, ADIRF, PLS3, RBM47, TBC1D8, SCEL, ANXA1, PARP15, GNPAT, PDLIM2, WASL, SPTBN1, ETHE1, METTL24, SMIM1, PHLDB2, TGM2, TJP1, SH3YL1, RB1CC1, PPIL6, CWC22, MYOF, TSPO, MT-CYB, NBEAL1, ARHGAP8, PCMTD1, MARCHF3, PTPRR, CUX1, LRP2, PGAM2, OTUD7B, TGFB2, CAB39L, CD59, SGO1, PREP, MUC20, PDZD2, PDGFA, COPE, RILPL2, SNX3, ARL6IP5, MGST1, SEMA6D, CYP4B1, FGFR2, CFAP97, TLE1, GNG12, CETN3, PALM2AKAP2, FARP1, NAPEPLD, RTKN2, JPT1, VPS28, ATP5IF1, MLEC, MCFD2, CLIC2, ARFGEF1, CST6, B2M, CD2AP, ALDH5A1, FGD4, BCAM, DSTN, ARAP2, SULT1A1, BACE2, PLCE1, LOXL1, PSMD13, TMEM238, P4HA2, TMEM116, DPY30, CCDC186, MYO1B, PUF60, PLA2G1B, ASPH, HDLBP, HSD17B13, ACOXL, DPYD, TMEM179B, PLEKHG1, CGN, LDLRAD4, NPC2, IGF2R, ISCU, TULP3, TMEM245, S100A14, LMO7, VWA2, AAMDC, CRADD, NDUFS4, SUCLG2, KIF1C, RABAC1, DARS1, TEX264, CYP7B1, PTPN14, TJP2, PPP1R9A, OXR1, NXN, CAPG, FILIP1, MT-ND1, PCM1, LTBP2, DUSP11, MPRIP, GNG11, SCD5, SLC39A4, CD63, TPM1, SMPD2, MT-ND4L, TLCD4, EIF2S2, RNF5, MGAT4A, NEDD9, GGCX, ATP11A, CLIC5, EPB41L4A, NUDT9, MED17, TFDP2, PDIA2, NIPSNAP2, FBP1, CLIC3, PHF5A, CXADR, AS3MT, ERBB4, CYSTM1, DHRS3, LRIG1, VPS41, PGRMC1, ACSL5, COL4A4, BLVRB, PRDX6, PDCD5, ACSF2, PLGRKT, ZNF385B, GCSH, ADGRV1, MICOS13, TMEM98, BAIAP2, TCAIM, MRPL14, ANOS1, SPINT2, RNPEP, COBLL1, OCLN, TMT1A, CYB5A, WNK1, RAB9A, PPA2, SEC14L3, DYNC1H1, NDUFV1, PPP1R2, COX5B, APH1A, STXBP2, DMPK, ALAD, SBNO2, ZNHIT1, LACTB2, COA3, DIAPH3, SFTPB, HSPB1, SLC44A1, TUBG1, NDRG2, RAB17, GOLGA4, MRPL27, GTF2H5, PTPRM, NPNT, ITGA2, DRAM1, ANKRD50, MICAL2, RASGRF2, FUT8, MT-CO3, ACADM, PERP, CHCHD2, FERMT2, MT-CO1, KTN1, EZR, NENF, S100A11, MAL2, WLS, COL4A3, MBIP, WBP1, ENTREP1, TYMS, ARL5A, SERINC2, CAV1, EBPL, SCNN1A, FHIT, VEPH1, SSR3, SH3RF1, ANTXR1, NEBL, AFDN, ARPC1A, PEBP1, KIF1B, PRKD1, SUSD2, DST, ZDHHC7, GPM6A, PHACTR1, STOM, ALDH3B1, DHX29, SELENBP1, STARD10, SPRED1, SPATS2L, GRHPR, RAB3IL1, ACAA1, HMGN1, LRBA, FMO2, PSMG1, PIAS1, INTS4, MT-ND3, UBL5, CD47, MVB12B, NFE2L1, SMS, DSCAML1, LRRK2, AKIP1, NDUFS5, MGST3, JUP, ABCA1, SHROOM4, UNC93B1, MECOM, TSG101, EDF1, ACYP2, GAS6, IGFBP6, GSTO1, CYP2B6, ZDHHC14, AIG1, USP14, NDUFB7, ENOX1, TSTD1, PSMB3, KRTCAP3, GSTP1, STXBP1, CHCHD10, SYPL1, SECISBP2L, BRD3, FIS1, RNF181, ERGIC1, CAVIN3, ATXN10, DDX24, GPRC5D, CABLES1, UTRN, EFNA5, FAM117A, KRT14, ARHGEF28, GPRC5A, HS3ST5, SORT1, ARRDC1, SNX27, STMN1, SLC4A2, RILPL1, KLHL20, TUBB4B, CD151, GRHL2, TTC7A, NDUFS8, SFTPC, DIPK1A, RNF10, GOLPH3, ASNSD1, ISG15, RCAN3, PLXNA2, ANP32A, BASP1, RAB3IP, MYO5A, AZIN1, MLIP, ANPEP, KMT5B, FNBP1L, MGAT4B, PAMR1, POR, NDUFB4, NDUFA6, TMEM63B, FOXP2, SORBS2, IGFBP7, SCNN1B, CLDN18, UQCRB, FMN2, COBL, CYBA, ELOB, KMT5A, F3, TOMM7, CAV2, KLHL29, CUL1, ALDH1A1, AGER, RCAN1, SRGAP3, SLC25A37, GBGT1, HRC, EPB41L5, STARD3NL, REPS2, ST3GAL6, GGACT, EDN3, ITPRID2, ACTN1, RB1, NCOA4, NUBP2, SEC14L4, SSR2, TRMT112, IDO2, PPP2R5A, WDR47, PLEKHB2, TACC2, SUPT4H1, NR1D2, UCHL1, NDUFV2, HPCAL1, OPTN, BCAP31, RBMS3, CDC42SE2, PLS1, SPTAN1, CAPS, SMC4, TEF, SVIL, VDAC2, ADAMTSL1, TINAG, TP53BP2, BMP7, RAB11FIP1, ELF3, MPC2, METTL27, HINT2, SYAP1, MME, NAPSA, ERRFI1, APPBP2, TEAD1, ZNF516, EXOSC7, ETFB, SLC12A4, CDH1, EFEMP1, ZDHHC3, TMOD1, APPL1, NDUFB8, FAM53B, MAGI1, CCDC93, BEND7, TNFRSF12A, EPCAM, ENPP5, ZGPAT, EGLN1, CMTM8, WWC2, PMP22, CDKL5, LMTK2, INPP5F, MRPS5, PRKCI, PSMA7, DOCK5, VNN1, GSAP, ASPSCR1, NEO1, SRPK2, CCN2, ITPKB, GABARAP, ITGB6, RPP21, COL4A5, SREBF1, CGNL1, ARHGAP32, CTDSPL, SCP2, S100A8, GINM1, LYRM2, PFDN1, MRPS34, KPNA3, VAMP8, UQCR10, S100A13, CPEB4, SNX24, PRPSAP1, HERC2, DCXR, SESN3, ATP5F1B, KRT18, PARD3B, NRG1, MYO9A, DSG2, TRIM13, PSME1, MTX1, RBPMS, BAG5, TMEM175, DOCK8, TAF10, DCBLD2, SHH, CYBRD1, MRPL28, DDX47, SEMA3E, DTX3L, PATJ, SQOR, TRIP11, NOP10, TXNRD1, STMP1, TSPAN8, PRR5L, REEP3, PCDH7, MT-ATP6, GREM2, MTUS2, NECTIN3, CISD3, ANK3, BICD1, RIDA, CRIP2, PLEK2, H3-3A, WFDC2, UBXN4, PRSS8, SEC14L1, PCBD1, SLC40A1, CTTN, SMARCA4, S100P, SLC24A3, GPD1L, ALDH7A1, KIF5B, PSMD4, TMC4, PREPL, EPB41L1, IRX2, GSPT1, NDUFA12, MT-ND2, CLDN7, SFTPD, CUTA

Column: Table10.xlsx-Alveolar_type_2_cells-gene
Genes (462): RPL7A, EPCAM, PTP4A1, RNF181, CXCL17, COBLL1, GRAMD2A, PLEK2, TEF, ACSL4, SNRPG, LTA4H, MME, DCXR, PMP22, SCD5, RPS25, DYRK1B, RANBP17, DOCK9, SERPINI1, CYBA, COBL, PARD3, PTPN13, PON3, GRHL2, FOXP2, UBA52, MCFD2, RASGRF2, CCDC198, BTBD9, MCU, DPY19L3, ELOVL5, RPLP0, CAT, FGFR2, TMEM238, SEC14L3, RPL13A, CMTM8, RPL14, RPS6, SH3RF1, MTUS2, DESI2, KRT18, APBB2, LRRK2, RPS12, HEPH, CXADR, CCL7, BBLN, PTPRF, RPL35A, DIPK1A, FZD2, RPL15, RASEF, HSD17B2, PCDH7, ERBB4, MFSD2A, GPD1L, ARG2, SORBS2, BCAM, NUDT9, TEAD1, EIF4B, HERC2, PRKCI, CELF2, SCGB1A1, ATOX1, WASL, BMP7, ANXA4, CLIC2, RAMP1, SQOR, PDE4D, P3H2, FAIM, ABCA3, CCL26, TARBP1, STARD10, MT-ND5, RPS26, SMG1, FUT8, VAMP5, GPAM, KIAA1217, EMB, HSD17B13, PEBP1, EZR, PGRMC1, RPL28, PDIA2, ZNF609, CTSC, OXR1, RPS28, NPC1, LDLRAD4, MAGI2, RPSA, MT-ND2, CA8, SYTL2, GSTO1, IRX5, DOCK5, SH3YL1, MT-CO1, SHROOM3, LPCAT1, DRAM1, KRT14, WWC1, RPS4X, ASPH, ADAM9, MYO7A, SUSD2, RPS3A, TMEM63B, RPS15A, MVB12B, PJVK, MT-ATP6, CLDN7, RPL19, TMT1A, OSBPL6, PPM1E, RPS3, S100A11, LPP, AGER, FAT1, PAXX, MCCD1, PNPO, RPL22, MT-ND4L, SFTA2, TMEM41B, ANAPC4, FSD1L, NAPEPLD, RPL24, MGAT4A, MCCC1, PLEKHH1, RPL26, HPN, GSAP, ANK3, SCP2, SFTPB, SECISBP2L, TSPAN8, DLG2, MGAT4B, SPINT2, MT-ND4, RPS21, TMBIM6, MATN4, ANP32E, ARHGAP5, RPS11, SULT1A1, CAPS, FXYD3, RPL5, TMEM229A, ACSL3, RPS27, JPT1, IRX3, ACLY, KIF16B, RPL9, ALDH1A1, CAMK2D, FHIT, SUCLG2, FADS1, ACOXL, RACK1, XPR1, ARHGAP32, MYO5A, ZDHHC14, MARCHF3, SLC6A3, SCNN1A, GNG11, BAZ2B, SHROOM4, CDC42EP5, CLTB, SSR4, SDC4, HOPX, GPM6A, DIAPH3, CLDN18, TRHR, TMEM243, CSTB, CCDC34, CADPS2, MT-CO2, WWC2, MGST1, RGS22, NLGN1, DISC1, CTSH, PDCD5, SLC25A4, RPL23, USP47, BAIAP2L1, LDHB, S100P, PAPSS1, DSTN, DSC1, ENPP5, CD44, ALCAM, EEF1D, C4BPA, RPS15, MICAL2, PREPL, THSD4, BMP1, RPL27, NUPR1, MT-CYB, MBIP, CES5A, PRKCQ, MAGI1, NPC2, RPL13, USP21, GTF2H5, FREM2, WFDC2, INSIG2, GOLGA4, ARHGEF28, LRIG1, CFTR, RPL10A, YPEL3, NEDD4L, CD79A, TOMM7, PPP1R14C, CDH1, ATP8A1, NACA, RPL3, WDFY1, PRDX6, IL6ST, GCAT, RPL35, TMEM116, DBI, ITGB6, EBPL, KRTCAP3, HSPB8, VAMP8, PLA2G1B, RPL34, MT-ND3, SFTPC, ARID4B, DSP, KLF5, VEPH1, RPP40, TLCD4, AUTS2, ARHGEF26, CA13, ENAH, CCND1, TPT1, GALNT3, UBAC2, MUC20, ANPEP, LAMA3, ATP5F1E, CADM1, STMN1, DAB2IP, KRT3, MAN1A1, CCDC68, ACSL5, CD63, FNDC3A, RPS7, IL1R1, RPS10, CGNL1, ABL1, ZNF385B, M6PR, ABCC4, TMEM213, SMC4, RPL32, CACNB2, EEF1B2, PLBD1, RPL11, RASSF8, RAPGEF5, ATP11A, GNG10, LMO7, ANXA2, METTL27, CRADD, RPS14, NCOA2, RPL12, MECOM, ASAH1, LGI3, FMN2, RPS5, LRBA, FBXO34, RPS8, RBM47, TSTD1, SNX25, SREBF1, GNPTAB, ZDHHC3, MYO5B, MRPL14, RILPL2, PDPN, MGST3, KTN1, TEX14, MET, CLIC3, DST, C5, RPL7, NAPSA, MAL, CCDC141, GPRC5A, SLC22A23, USP46, OAT, NDUFV2, FILIP1, UNC13B, MT-CO3, PATJ, SELENBP1, LDLR, EIF2S2, FAU, ROS1, SFTPD, RAB11FIP1, SLC2A13, MYO9A, PIP5K1B, GNPAT, RERE, ETV5, CFI, NPNT, SSR2, PLS1, ST7, TJP2, ST3GAL1, SLC39A8, CALM3, RPS18, SH3GLB2, SLC25A5, SLC44A1, RPL8, LCN15, EEF1A1, ACADM, CYSTM1, SCRG1, NOP53, RPS17, ACACA, MYH14, CCDC186, CST6, HSBP1, INSIG1, CDS1, APH1A, FNIP2, LACTB2, DHRS3, CYP7B1, MT-ATP8, RPL18, ELAPOR2, EHF, SNRPB, CDC50A, HHIP, EFNA5, DPYD, TMEM245, TMEM135, FKBP11, ARHGAP44, PPP1R9A, NECTIN2, DCBLD1, GPR39, CCNI, FGD4, LRCH1, GALNT13, SLC34A2, GGCX, SNTB1, SORL1, MAN1A2, MT-ND1, MPC2, NDRG2, SLC24A3, ANKRD6, ATP13A4, AQP1
